Paper: PMC3349771
Gene lists read by software from the paper's tables and supplementary files (Rummagene). Names were converted to human gene symbols, whatever the organism studied; row order is not kept.

Column: nihms338856.nxml--Unnamed_2
Caption: which provided p values < 0.1 in one or more of the replication populations (**Table 3**)  SNPs associated with BDR in the four asthma trialsFBATTHRBVDRWT1RUNX1
Genes (18): TCF12, MECOM, KLF15, RARG, RARB, WT1, NFIX, RUNX1, SREBF1, NRF1, HMGB1, PAX8, PARP1, AP3S1, VDR, AP3B1, THRB, THRA
